Source: Rummagene, which extracts columns of genes from supplementary tables. Genes are given as human symbols even where the study used another organism, and not in the table's order.

Genes (37): ABCC4, ARF4, ARID2, ASH2L, BMI1, CAPRIN1, CSRP1, CTNNB1, DICER1, DUSP1, EDNRA, EIF4G2, EP300, ERBIN, F2, FERMT2, FGB, FOXP1, GFPT1, HACD2, HMOX1, MAPK9, MEIS2, MUC17, PARP8, PPP2R5C, PRSS21, PTBP2, RAB11FIP2, RAF1, SHOC2, SLC35A1, SP1, TBK1, TRIM2, UBE4A, UGP2
Column: pone.0084261.s004.xlsx-GproteinComplex-Unnamed_0
Caption: on the expression profiles of the complex protein members as described in Equation 4. **Table S3**  A list of miRNA-target interactions affected by the dysregulation of the dysregulated complexes. This table shows the miRNA-target interactions dependent on the protein complexes we are interested in. We found that miRNA-1 and miRNA-16 interactions are significantly dependent on the protein RAF, which is part of the G-protein complex.(XLSX)  Click here for additional data file

Genes (41): ALCAM, ANXA2, BNIP3L, CACNA1C, CCND2, CSRP1, EDNRA, EYA4, FERMT2, FOS, FZD7, GATA4, IQGAP3, ITGA5, ITGB6, JAZF1, KIT, KRT7, LARP4, LASP1, MEF2A, MEIS1, MEIS2, MSN, PPP3CA, RAB11FIP2, RNF138, RNF213, SHOC2, SHTN1, SMAD4, TGFBR2, TIMP3, TP53INP1, TPM1, TPM2, TSC22D3, TWF1, UHRF1, VEGFA, ZEB1
Column: pone.0084261.s004.xlsx-SKI-SMAD4-SMAD3-Unnamed_0

Genes (14): ARID2, ASH2L, BMI1, DICER1, ERBIN, GATA4, HMGA2, HOXC8, MAPK9, OAT, PAX3, PRSS21, TPM2, ZAP70
Column: pone.0084261.s004.xlsx-HOXC8-Unnamed_0

Genes (41): ADAM12, AHR, ANXA2, ARF4, CACNA1C, CCND2, CCNT2, CORO1C, CSRP1, ECHDC1, EDNRA, EIF4G2, EYA4, FERMT2, FN1, FZD7, GJA1, IQGAP3, ITGA9, ITGB1, ITGB3, KIF2A, KIT, KPNA3, M6PR, MEIS1, MEIS2, PICALM, PTBP2, RAB11FIP2, RTN4, SERINC3, SNAI2, SOX2, TCF4, TGFB2, TGFBR1, TPM1, TPM4, UBE4A, ZEB1
Column: pone.0084261.s004.xlsx-ITGB1-ITGA9-ADAM12-Unnamed_0

Genes (55): ARF4, ARID2, ATP6V0A1, ATP6V1B2, BMI1, CAPRIN1, CCNT2, CHUK, CNOT4, CORO1C, CTNNB1, DAD1, DICER1, EDNRA, EIF3J, EIF4E, ELMO2, EP300, ERBIN, F2, FERMT2, GFPT1, HACE1, HMGA2, HMOX1, HNRNPDL, LARP4, MAPK9, MATR3, MEIS1, MEIS2, NAA15, OMA1, PAX3, PDCD4, PDCD6IP, PPP2R5A, PPP2R5C, PRSS21, PTBP2, RAB11FIP2, RARS1, RNF138, RTN4, SEC23IP, SEC24A, SHOC2, SLC11A2, SLC12A2, SLC35A1, STAT3, TIA1, TWF1, UBE4A, ZMPSTE24
Column: pone.0084261.s004.xlsx-SIN3-SAP30-ARID4-HDAC_complex-Unnamed_0

Paper: PMC3877262
